Gene lists read by software from the paper's tables and supplementary files (Rummagene). Names were converted to human gene symbols, whatever the organism studied; row order is not kept.

Genes (2037): AARS2, AARSD1, AASDH, ABCA1, ABCA10, ABCA6, ABCA7, ABCA9, ABCB6, ABCC10, ABCC2, ABCD4, ABHD1, ABHD10, ABHD16A, ABHD6, ABLIM3, ABR, ABRAXAS1, ABTB1, ACACB, ACAD10, ACBD4, ACCS, ACE, ACIN1, ACOT2, ACP6, ACSF2, ACSL6, ACSM5, ACTG2, ACTMAP, ACVR1B, ACVR2A, ACVR2B, ADA, ADAM33, ADAMTS13, ADAR, ADARB2, ADCY2, ADGRA3, ADGRG1, ADGRG6, ADH1C, ADIPOR2, ADNP, ADRA2B, ADSL, AFTPH, AGA, AGAP1, AGAP4, AGAP6, AGBL5, AGGF1, AGK, AGO1, AGPAT3, AGTPBP1, AGTR1, AKAP1, AKAP10, AKAP13, AKAP7, AKAP8, AKAP9, AKIP1, AKR7A3, AKT2, ALAD, ALDH1L2, ALDH5A1, ALDH6A1, ALDH8A1, ALG10B, ALKBH6, ALPK1, ALS2CL, AMDHD2, AMER1, AMIGO1, AMMECR1, ANAPC16, ANAPC4, ANGEL1, ANGPT1, ANK3, ANKFY1, ANKHD1-EIF4EBP3, ANKMY1, ANKRD11, ANKRD12, ANKRD23, ANKRD36C, ANKRD39, ANKRD46, ANKRD6, ANKS1A, ANKS6, ANKZF1, ANO5, ANOS1, AP1S3, AP2B1, AP3M2, APBA1, APC, APCDD1, APH1B, APOL6, APPBP2, APPL1, APPL2, AQP7, ARAP1, ARFIP1, ARHGAP18, ARHGAP19, ARHGAP28, ARHGEF3, ARHGEF37, ARHGEF9, ARID3B, ARID4A, ARID5B, ARK2C, ARL10, ARMCX5, ARPIN, ARRDC2, ARSK, ART1, ART3, ART5, ARX, ASB10, ASB11, ASB14, ASB15, ASB16, ASB18, ASB4, ASB7, ASB8, ASF1A, ASH2L, ASPA, ASTN2, ASXL1, ASXL2, ATF6B, ATF7, ATF7IP, ATG16L1, ATG4C, ATOSA, ATP13A5, ATP1A2, ATP1B4, ATP2A1, ATP2B2, ATP6V0A1, ATP6V1A, ATP6V1C1, ATP6V1H, ATXN3, ATXN7L2, AVIL, AVL9, B3GALT1, B3GLCT, B4GALNT3, B4GAT1, BAAT, BACE1, BAG4, BAHCC1, BANP, BARD1, BAZ2B, BBC3, BBIP1, BBOF1, BBS4, BCAS1, BCAS2, BCAS3, BCKDHB, BCL2, BCL6B, BCL7A, BCLAF3, BDH1, BEND5, BFAR, BICC1, BICRAL, BLOC1S3, BLOC1S5, BLTP1, BOD1L1, BOLL, BPNT1, BRCA1, BRD3, BRD3OS, BRD8, BROX, BSCL2, BTBD8, BTG2, BTN2A1, BUD13, C10orf71, C10orf88, C12orf76, C14orf39, C14orf93, C15orf40, C15orf62, C16orf86, C17orf113, C17orf67, C1QTNF3, C1orf162, C20orf96, C21orf58, C2CD5, C5orf15, C9orf85, CA4, CA5B, CACNA1S, CACNA2D2, CACNG1, CACNG6, CACNG8, CAD, CALCOCO1, CAPRIN1, CAPRIN2, CARF, CASP2, CASP6, CASP8AP2, CASP9, CBFA2T2, CBLL1, CBLN1, CBX5, CBX7, CC2D1A, CCDC110, CCDC112, CCDC121, CCDC127, CCDC14, CCDC146, CCDC17, CCDC180, CCDC186, CCDC192, CCDC28A, CCDC32, CCDC43, CCDC51, CCDC6, CCDC62, CCDC66, CCDC77, CCDC85C, CCDC9B, CCER2, CCNL2, CCP110, CCS, CCT6B, CD109, CD38, CDC23, CDCA7L, CDH15, CDH23, CDHR5, CDK5RAP2, CDKN1C, CDNF, CEBPB, CECR2, CELF4, CELSR2, CEMIP, CENPC, CEP104, CEP120, CEP126, CEP131, CEP162, CEP192, CEP250, CEP290, CEP295, CEP57, CEP57L1, CEP72, CEP85, CEP95, CEPT1, CFAP263, CFAP44, CFAP53, CFAP70, CFAP97, CHAD, CHAF1A, CHAF1B, CHAMP1, CHD2, CHD8, CHRNA10, CHST9, CIART, CILK1, CIROZ, CIRSR, CISD2, CIZ1, CLASP2, CLCN1, CLCN2, CLCN3, CLCN4, CLK1, CLK3, CLK4, CLMN, CLN3, CLN6, CLP1, CLSTN1, CMBL, CMTR2, CNNM2, CNOT3, CNOT8, CNP, CNST, CNTRL, COG2, COG8, COL24A1, COL28A1, COL4A3, COL4A4, COL4A5, COL4A6, COQ6, COQ7, COX11, COX18, COX19, CPEB3, CPED1, CPNE1, CPNE3, CPT1A, CPTP, CRB1, CRBN, CREB1, CREB3L4, CREBL2, CREBRF, CRIPT, CRLF3, CROCC, CROT, CRY2, CRYBG1, CRYGS, CSAD, CSF3, CSNK1G1, CSPP1, CSTF1, CTC1, CTCF, CTDSPL2, CTH, CTIF, CTPS2, CTSA, CTSC, CTSF, CTXN3, CUBN, CUL4B, CUL7, CUL9, CX3CR1, CXCR6, CXXC5, CXorf38, CYB561D1, CYB5D2, CYB5R2, CYB5R4, CYB5R5, CYP17A1, CYP2E1, CYP3A43, CYP4X1, CYREN, DAB2IP, DACH1, DAPK1, DAPK2, DBR1, DBT, DCAF10, DCAF15, DCAF16, DCAF4L1, DCAF7, DCAF8, DCP1B, DCP2, DCPH1, DCT, DCUN1D1, DCUN1D4, DDHD2, DDI2, DDIAS, DDIT4, DDOST, DEF8, DENND2C, DENND3, DENND6A, DEPDC5, DEPDC7, DFFB, DGCR2, DHX40, DHX57, DIXDC1, DLAT, DLL4, DMRTA1, DNAAF9, DNAH11, DNAH3, DNAJC16, DNAJC17, DNAJC24, DNAL1, DNALI1, DNASE1, DNASE1L1, DNHD1, DNMT3B, DOCK4, DOK3, DOLPP1, DORIP1, DPAGT1, DPH1, DPP6, DRC11L, DRD4, DSN1, DTNBP1, DTWD1, DUSP1, DUSP11, DUSP19, DUSP7, DVL2, DYRK2, EBF3, ECHDC2, EDA, EDRF1, EEF1AKMT3, EEF2K, EFCAB7, EFHC1, EFHD1, EGFR, EGR1, EHMT2, EID2B, EIF3CL, EIF4ENIF1, ELF2, ELMOD2, ELOA, EMC10, EMILIN3, EN1, ENAM, ENPP4, ENPP5, ENTREP1, EPB41L1, EPDR1, EPHB1, EPHX2, ERBB2, ERBIN, ERCC2, ERCC3, ERCC4, ERCC6, ERF, ERG28, ERI2, ERLIN2, ERMAP, ERMARD, ESR1, ESR2, ESRP2, ETAA1, ETFBKMT, EXD2, EXOC6, EXOSC10, EXTL2, EYA3, EYS, EZH1, FAABTP, FAAH, FAM117B, FAM131B, FAM135A, FAM13C, FAM161A, FAM184B, FAM186A, FAM193B, FAM217B, FAM220A, FAM227B, FAM229A, FAM47E, FAM50B, FAM53C, FAM76A, FAM76B, FAM78A, FAM78B, FANCE, FANCM, FASTKD1, FASTKD3, FAXDC2, FBRS, FBXL13, FBXL19, FBXL20, FBXL22, FBXL4, FBXO32, FBXO46, FBXO48, FBXO8, FBXW8, FDFT1, FGD4, FHIP1B, FIGN, FIGNL1, FILIP1L, FKBP15, FKBP9, FKBPL, FLVCR2, FMO2, FNBP4, FOS, FOSB, FOXJ2, FOXN2, FOXO3, FOXP2, FOXRED2, FPGT, FPGT-TNNI3K, FRAT1, FRK, FRMD1, FRMPD1, FRY, FSBP, FSIP2, FTO, FUCA1, FUNDC1, FUZ, FXN, FYCO1, FZD3, FZD4, FZD7, FZR1, GAA, GADD45G, GALC, GALM, GALNT15, GARRE1, GAS2L2, GATAD2B, GBF1, GBX1, GCC1, GCC2, GCHFR, GDF9, GDPD3, GDPD5, GEN1, GGNBP2, GIGYF1, GINS1, GK5, GLCCI1, GLCE, GLMP, GMCL1, GMPR2, GNAI3, GNAL, GNAO1, GNE, GNRH1, GOLGA1, GOLGA5, GOLGA8H, GOLPH3L, GPALPP1, GPATCH1, GPATCH8, GPI, GPIHBP1, GPLD1, GPR180, GPR61, GPRASP3, GPRC5C, GPT, GPT2, GRAMD1B, GRAMD4, GREB1, GRM2, GRPEL2, GSTM2, GTF2E1, GTF2IRD1, GTF3C4, GTF3C5, GTPBP10, GTPBP3, GZF1, H6PD, HACD3, HAUS3, HAUS5, HAUS6, HBP1, HDAC11, HDAC6, HDAC8, HDGFL3, HEATR4, HEATR5B, HEATR6, HECTD3, HECW1, HEG1, HERC6, HERPUD1, HERPUD2, HES1, HEXA, HFM1, HIF1AN, HIF3A, HJV, HLCS, HLF, HMCN2, HMGCLL1, HMGCR, HMGXB4, HNRNPL, HNRNPLL, HOXA10, HOXA11, HOXA13, HOXA3, HOXA4, HOXA5, HOXA9, HOXB3, HOXB4, HOXC10, HPN, HPS4, HPS6, HROB, HSF4, HSPBAP1, HYPK, ID1, ID2, ID3, IER5, IFIT1, IFT140, IFT172, IFT27, IFT46, IFT70A, IFT81, IGIP, IGSF9B, IKZF2, IKZF4, IL17D, IL18BP, IL33, IL34, INF2, ING2, ING4, INPPL1, INSIG2, INTS14, INTS3, INTS9, IP6K1, IP6K2, IP6K3, IQCE, IQCN, IQSEC1, IREB2, IRF2, IRF2BP2, IRS1, IRS2, ITFG1, ITFG2, ITGA3, ITGAD, ITIH2, ITIH6, ITPKB, JADE1, JADE2, JAKMIP3, JARID2, JCAD, JDP2, JKAMP, JMJD7-PLA2G4B, JRKL, JUN, JUP, KANTR, KAT14, KAT7, KATNAL1, KBTBD13, KBTBD2, KBTBD3, KBTBD4, KBTBD7, KCNA2, KCNA7, KCNIP2, KCNJ2, KCNS3, KCNT1, KCTD18, KCTD21, KDM2B, KDM3B, KDM4A, KEAP1, KIAA0319L, KIAA0408, KIAA1143, KIAA1328, KIF3A, KIF3B, KIFAP3, KIZ, KLF15, KLF2, KLF4, KLF7, KLF8, KLF9, KLHDC1, KLHDC2, KLHDC3, KLHDC4, KLHDC9, KLHL12, KLHL17, KLHL20, KLHL21, KLHL23, KLHL24, KLHL27, KLHL28, KLHL30, KLHL33, KLHL36, KLHL38, KLHL7, KLKB1, KLLN, KMT2A, KMT5B, KNTC1, KRCC1, KREMEN1, KSR1, KY, L2HGDH, L3MBTL1, LAMA3, LAMB2, LAMP2, LBX1, LCOR, LDAF1, LDB1, LDB2, LDLRAD4, LDLRAP1, LEAP2, LEPROT, LGALS8, LGALSL, LGI1, LGR4, LGR5, LHX6, LIAS, LIME1, LIMK2, LIN52, LIN9, LIPT2, LLGL1, LMBRD1, LMF1, LMOD1, LMOD2, LMOD3, LNX1, LONRF1, LPCAT4, LRATD2, LRIG1, LRIG2, LRIT3, LRP6, LRRC14B, LRRC20, LRRC3, LRRC30, LRRC37B, LRRC3B, LRRC56, LRRC66, LRRC75B, LRRC8D, LRRK2, LRRN2, LRRTM4, LTA4H, LYSMD1, LZTFL1, LZTS2, MACO1, MADD, MAFB, MAGED1, MAGEE1, MAGEF1, MALT1, MAML3, MAMLD1, MAMSTR, MAN1B1, MAN2A2, MAP2K5, MAP2K6, MAP2K7, MAP3K11, MAP3K13, MAPKBP1, MARCHF6, MARCHF8, MARF1, MASP1, MASP2, MAST3, MAT2B, MAX, MB21D2, MBD5, MBD6, MBLAC2, MBTD1, MCC, MCEE, MCL1, MCM2, MCM5, MCM6, MCM8, MCM9, MCMDC2, MCOLN1, MDC1, MDN1, MEAK7, MED23, MED25, MED26, MEF2D, MEGF9, MEIS1, MEN1, MET, METTL17, METTL18, MFSD6, MFSD8, MGAT4A, MGME1, MIA2, MIB2, MIDEAS, MINDY1, MINK1, MINPP1, MITF, MKRN1, MKS1, MLEC, MLH3, MLIP, MLYCD, MMP11, MMS19, MMUT, MN1, MOB3B, MOB3C, MOCS3, MOGAT1, MON1B, MORC3, MOSPD1, MOSPD2, MPHOSPH8, MPP7, MPV17L, MRNIP, MRO, MROH1, MRTFB, MS4A8, MSANTD1, MSANTD2, MSH6, MSL2, MSRB3, MST1R, MSTN, MTF1, MTF2, MTFR2, MTMR12, MTMR3, MTMR4, MTNAP1, MTRF1, MTSS1, MTUS1, MTX3, MUC6, MVB12B, MVK, MXD3, MXD4, MYADM, MYBPC1, MYH14, MYLIP, MYLK2, MYLK3, MYO5C, N4BP1, N4BP2L1, N4BP3, NAA40, NAA60, NAA80, NAGPA, NAT1, NBAS, NBEA, NBPF11, NBPF12, NBR1, NCAPD2, NCKIPSD, NCOA3, NCSTN, NDRG3, NEDD4L, NEDD9, NEIL1, NEK10, NEMP1, NEO1, NFATC2IP, NFE2L1, NFIA, NFIX, NFKBIA, NFKBID, NFRKB, NFXL1, NHLRC3, NIF3L1, NINJ1, NINL, NIPA1, NIPAL3, NKAIN2, NLRC4, NLRP1, NMNAT3, NOL4L, NOL9, NPHP1, NPHP3, NR1D1, NR2C1, NR2F2, NR4A1, NR4A2, NRBP2, NRDE2, NREP, NRG4, NRIP2, NSD1, NSD3, NSF, NSMF, NT5C3A, NT5DC1, NTF3, NUDCD2, NUDT12, NUDT16, NUDT19, NUDT5, NUMA1, NUP133, NUP155, NUP210, NUP62, NUSAP1, NVL, NXPE3, OAZ2, OBI1, OBSL1, ODF2L, OGA, OGG1, OLFML1, OLFML2A, OLFML2B, OPHN1, OPLAH, ORC2, ORC5, ORC6, OSBP, OSBPL1A, OSGEPL1, OSGIN1, OTOGL, OVGP1, OXNAD1, OXSM, P2RX6, P2RY1, P2RY6, PAAF1, PAGE4, PAIP2B, PAK1, PALB2, PALD1, PAMR1, PAN2, PAN3, PANK1, PAPSS2, PAQR3, PAQR7, PARG, PARM1, PARN, PARP1, PARP10, PARP11, PARP15, PARP16, PARP4, PARS2, PATZ1, PAX3, PAX5, PAX7, PAXIP1, PBXIP1, PCBD2, PCBP2, PCCA, PCDH12, PCDHGA1, PCF11, PCIF1, PCMTD1, PCNX2, PCYOX1, PDCL, PDE1A, PDE6C, PDIK1L, PDK2, PDP1, PDP2, PDSS2, PDZRN3, PELI3, PELP1, PER1, PEX1, PEX11A, PEX12, PEX5L, PFKFB1, PFKFB3, PFKFB4, PGAP2, PHACTR1, PHACTR2, PHF11, PHF14, PHF21A, PHF3, PHKA2, PHRF1, PIAS1, PIGB, PIGG, PIGV, PIGZ, PIK3C2B, PIK3CB, PIK3IP1, PIKFYVE, PIP4K2B, PIP4P2, PIP5K1B, PITX3, PJVK, PKD1, PKD1L1, PLA2G4F, PLA2G6, PLAGL2, PLBD2, PLCD3, PLCG1, PLCL1, PLCL2, PLD1, PLD2, PLEKHF1, PLEKHG4B, PLEKHH1, PLEKHH3, PLEKHM3, PLGLB1, PLIN5, PLK1, PLXDC1, PLXNC1, PML, PNLDC1, PNPLA6, PNPLA7, PNRC1, POC5, POFUT1, POGZ, POLE, POLG2, POLH, POLI, POLL, POLM, POLN, POLR2B, POLR3B, POLR3F, POMT1, POU1F1, PPDPFL, PPFIA1, PPFIBP2, PPIH, PPIP5K2, PPL, PPM1H, PPM1K, PPP1R10, PPP1R15A, PPP1R21, PPP1R3E, PPP3CA, PPT2, PREX2, PRIM1, PRKCE, PRKCQ, PRKD2, PROSER1, PROX2, PRPF39, PRPH2, PRPSAP1, PRR12, PRR14L, PRR33, PRRG1, PRSS53, PRX, PSTPIP2, PTBP2, PTCD2, PTCH1, PTCH2, PTCHD1, PTER, PTGR3, PTP4A1, PTPRA, PTPRS, PUS7L, PWWP2A, PWWP3B, PXMP4, PYGO1, PYGO2, QNG1, QRICH1, R3HCC1L, RAB11FIP1, RAB12, RAB2B, RAB30, RAB38, RAB3A, RAB3D, RAB40C, RABGGTA, RABIF, RAD17, RAD52, RALGDS, RAPGEF3, RARG, RASA2, RASGEF1A, RASIP1, RASL12, RASSF4, RBAK, RBBP6, RBBP7, RBBP9, RBFOX2, RBL1, RBM26, RBM33, RBM38, RBM43, RBM5, RCL1, RCOR3, RCSD1, RECQL5, REEP1, REEP2, RELCH, RERE, RERGL, RESF1, REST, RET, RETREG1, RETREG3, RFC1, RFC5, RFESD, RFTN2, RFWD3, RFX1, RFX3, RFX7, RGMB, RGN, RGS9BP, RHBDF2, RHOB, RHOBTB1, RHOJ, RHOT1, RIC3, RIMOC1, RIN2, RIPOR3, RMI1, RNF121, RNF123, RNF13, RNF138, RNF150, RNF170, RNF19B, RNF20, RNF213, RNF4, RNF44, RORC, ROS1, RPA1, RPP14, RPRD2, RPS6KA2, RREB1, RSF1, RSPRY1, RSU1, RTF1, RUNDC1, RXRA, RYR1, S100PBP, SAMD13, SAMTOR, SAP130, SASS6, SATB1, SAXO6, SCAP, SCARF1, SCART1, SCGB2B2, SCN2B, SCN4A, SCNN1D, SCUBE3, SCYL3, SDHA, SDK2, SDR9C7, SEC14L1, SEC14L5, SEC22A, SEC24B, SEC31B, SEMA3B, SEMA3F, SEMA4B, SEMA4C, SEMA6A, SENP7, SENP8, SEPSECS, SEPTIN1, SERTAD3, SESN1, SETD1A, SETD1B, SETD2, SETD5, SETD6, SETDB1, SFXN1, SGCB, SGCD, SGF29, SGPL1, SGSM2, SGTB, SH2D3C, SH3BGRL2, SH3BGRL3, SH3BP2, SH3YL1, SHC4, SHCBP1, SHLD1, SHMT1, SIAH2, SIDT1, SIDT2, SIM2, SIN3A, SIN3B, SIRT4, SIRT7, SIX1, SKIDA1, SKP2, SLC12A2, SLC12A6, SLC13A4, SLC15A2, SLC16A8, SLC18B1, SLC19A2, SLC1A7, SLC23A2, SLC24A1, SLC25A12, SLC25A25, SLC25A33, SLC25A34, SLC25A40, SLC25A45, SLC26A6, SLC29A1, SLC29A2, SLC2A11, SLC30A1, SLC30A7, SLC33A1, SLC35A5, SLC35B4, SLC35E2B, SLC35E3, SLC37A4, SLC38A2, SLC38A3, SLC38A4, SLC38A6, SLC38A9, SLC39A11, SLC39A9, SLC43A1, SLC43A2, SLC45A3, SLC46A1, SLC4A11, SLC4A2, SLC6A1, SLC6A20, SLC6A6, SLC7A2, SLC7A8, SLC9A7, SLC9A8, SLCO1C1, SLIT1, SLX4, SLX4IP, SMAD7, SMARCA2, SMARCAD1, SMARCAL1, SMARCC2, SMARCD2, SMC3, SMCO1, SMCR8, SMG8, SMIM10L2A, SMIM10L2B, SMIM14, SMIM7, SMO, SMOC1, SMYD4, SNAI3, SNAPC1, SNAPC3, SNAPC4, SNED1, SNPH, SNRNP48, SNTB1, SNUPN, SNX15, SNX21, SNX27, SNX30, SOBP, SORBS3, SOX13, SOX15, SOX18, SOX6, SP1, SP4, SPATA2, SPATA25, SPATA6, SPATA7, SPATS2, SPDL1, SPDYE2B, SPDYE3, SPIB, SPIN3, SPMIP4, SPOP, SPOPL, SPPL2B, SPTLC1, SPTLC3, SPX, SRD5A1, SREK1IP1, SRGAP3, SSBP2, SSBP3, SSH2, ST6GAL1, STAG3, STARD7, STARD9, STAT2, STEAP1B, STEAP3, STIM1, STIM2, STIMATE, STIMATE-MUSTN1, STK35, STK36, STK4, STRADA, STT3A, STUM, STX16, STX7, STXBP3, SUFU, SUMF2, SUOX, SUPT16H, SUPT20H, SYNE2, SYNM, SYNRG, SYTL3, SYTL4, SZT2, TAB1, TADA1, TAF6L, TAF8, TAL1, TAMALIN, TAPBPL, TARBP1, TARS2, TAS1R3, TAS2R20, TAS2R4, TAS2R5, TASOR, TATDN3, TBC1D17, TBC1D24, TBC1D31, TBC1D3E, TBC1D4, TBC1D5, TBCK, TBL1XR1, TBP, TCAIM, TCEA3, TCEANC, TCEANC2, TCF20, TCTN1, TCTN2, TDRD6, TEF, TENT2, TENT5C, TERF1, TESC, TESK2, TET1, TET2, TEX264, TEX52, TFAP4, TFB2M, TFCP2, TFDP2, TFIP11, TGFBR3, TGFBRAP1, TGM1, THAP8, THBS3, THRA, THSD4, THSD7A, TIAL1, TIGD2, TIPE1, TIRAP, TLE1, TLL2, TLN2, TM6SF1, TM7SF3, TMCC2, TMED8, TMEM101, TMEM106C, TMEM120B, TMEM127, TMEM131, TMEM131L, TMEM132A, TMEM140, TMEM145, TMEM150A, TMEM164, TMEM170A, TMEM170B, TMEM175, TMEM182, TMEM184A, TMEM187, TMEM201, TMEM209, TMEM237, TMEM240, TMEM254, TMEM260, TMEM266, TMEM268, TMEM38A, TMEM39A, TMEM41B, TMEM51, TMEM52, TMEM63A, TMEM63C, TMEM68, TMEM94, TMOD2, TMPO, TMPRSS5, TMT1A, TMUB2, TNFRSF19, TNRC6A, TNRC6B, TNRC6C, TOB1, TOB2, TOGARAM1, TOR1AIP1, TP53INP1, TPCN1, TPCN2, TPP1, TPPP, TPRG1L, TPX2, TRAF3IP2, TRAIP, TRAPPC11, TRAPPC13, TRAPPC9, TRIB1, TRIM23, TRIM25, TRIM32, TRIM45, TRIM56, TRIM6, TRIM63, TRIM65, TRIM66, TRIM68, TRIP4, TRIQK, TRMT10B, TRMT1L, TRMT44, TRO, TRPV1, TRUB1, TSC1, TSC2, TSC22D1, TSC22D3, TSHZ1, TSLIG2, TSPAN8, TSPOAP1, TSPYL1, TTC17, TTC21B, TTC28, TTC31, TTC32, TTC9C, TTF1, TTLL3, TUBE1, TUBGCP3, TUBGCP6, TXK, TXLNB, TXNDC16, TXNRD3, TYK2, UACA, UBA7, UBALD2, UBAP1L, UBE2D1, UBE2H, UBE4A, UBE4B, UBFD1, UBR4, UBTF, UBXN11, UBXN7, UCKL1, UCP3, UGT3A1, UHRF2, ULK1, UNC13B, UNC45B, UNC79, UNKL, UPF2, UPF3A, UPK3B, USP18, USP19, USP30, USP40, USP49, USP6, UTP14C, UVSSA, VAC14, VAMP2, VANGL2, VDAC3, VEGFD, VEZF1, VIPAS39, VMAC, VPS11, VPS26B, VPS33A, VPS35, VSIG10, VSIG2, WASHC2C, WASHC5, WBP1, WBP1L, WDCP, WDHD1, WDR11, WDR24, WDR35, WDR47, WDR48, WDR59, WDR81, WDR89, WDR90, WDR91, WFIKKN1, WFIKKN2, WFS1, WLS, WNK2, WNT4, WNT5A, XK, XKR8, XYLT2, YAP1, YBX2, YIPF5, YPEL2, ZBED8, ZBTB1, ZBTB14, ZBTB18, ZBTB25, ZBTB3, ZBTB37, ZBTB38, ZBTB4, ZBTB40, ZBTB41, ZBTB48, ZBTB5, ZBTB6, ZC2HC1A, ZC3H6, ZCCHC24, ZCCHC4, ZDBF2, ZDHHC11B, ZDHHC24, ZER1, ZFAND4, ZFHX4, ZFP1, ZFP14, ZFP2, ZFP3, ZFP30, ZFP41, ZFP64, ZFP90, ZFYVE1, ZFYVE26, ZIC4, ZKSCAN3, ZKSCAN5, ZKSCAN7, ZMAT1, ZMYM1, ZMYM3, ZMYND10, ZMYND8, ZNF100, ZNF101, ZNF107, ZNF132, ZNF133, ZNF138, ZNF14, ZNF148, ZNF160, ZNF174, ZNF175, ZNF18, ZNF182, ZNF184, ZNF195, ZNF200, ZNF212, ZNF213, ZNF214, ZNF233, ZNF234, ZNF25, ZNF250, ZNF251, ZNF253, ZNF254, ZNF260, ZNF264, ZNF273, ZNF277, ZNF282, ZNF285, ZNF292, ZNF30, ZNF318, ZNF333, ZNF33A, ZNF33B, ZNF341, ZNF345, ZNF346, ZNF354C, ZNF362, ZNF37A, ZNF383, ZNF384, ZNF385C, ZNF385D, ZNF395, ZNF41, ZNF410, ZNF418, ZNF419, ZNF420, ZNF423, ZNF425, ZNF429, ZNF43, ZNF430, ZNF432, ZNF436, ZNF44, ZNF441, ZNF443, ZNF445, ZNF449, ZNF451, ZNF461, ZNF48, ZNF491, ZNF493, ZNF501, ZNF510, ZNF518A, ZNF519, ZNF521, ZNF526, ZNF527, ZNF528, ZNF546, ZNF547, ZNF554, ZNF555, ZNF558, ZNF566, ZNF570, ZNF571, ZNF573, ZNF577, ZNF585A, ZNF585B, ZNF587B, ZNF594, ZNF595, ZNF599, ZNF605, ZNF615, ZNF616, ZNF618, ZNF619, ZNF620, ZNF623, ZNF626, ZNF629, ZNF646, ZNF652, ZNF658, ZNF671, ZNF678, ZNF687, ZNF700, ZNF701, ZNF703, ZNF704, ZNF708, ZNF711, ZNF713, ZNF717, ZNF721, ZNF736, ZNF737, ZNF74, ZNF740, ZNF75A, ZNF75D, ZNF76, ZNF766, ZNF77, ZNF780A, ZNF780B, ZNF784, ZNF789, ZNF790, ZNF791, ZNF792, ZNF799, ZNF808, ZNF823, ZNF835, ZNF839, ZNF84, ZNF862, ZNF891, ZNF91, ZNF93, ZNRF1, ZSCAN18, ZSCAN2, ZSCAN26, ZSWIM1, ZSWIM3, ZSWIM5, ZSWIM9, ZXDA, ZYG11B
Column: 44319_2024_299_MOESM6_ESM.xlsx-Data_EV4-Human_only_DEGs_1

Genes (70): ABCC5, ABCC9, AQP4, ARHGEF10L, ARL6IP1, AXIN2, BHLHE41, CAMK2G, CAPN1, CASTOR2, CCNG2, CDKN1B, CLEC2D, CTDSP2, CUEDC1, DBP, DDB2, DNMT3A, DYRK1B, ELMO2, EML1, ERBB3, FAM168A, FHL3, GAB1, GHR, GPD2, IDH1, IGFBP5, ITM2B, JPH2, MDFIC, MICAL3, MLF1, MXRA8, NAPEPLD, NR1D2, NR3C2, OARD1, OAT, PARP3, PDE2A, PDE4A, PER3, PHKG1, PITX2, PLCD4, PLIN4, PLPP7, RBM4B, RHOQ, RSRP1, SCARB1, SCP2, SELENOP, SGCG, SLC27A1, SLC2A4, SLC44A2, SLC46A3, SMTN, SYPL2, TFEB, TNK2, TNRC18, TRIM13, TRIM7, WDSUB1, WNT5B, YPEL3
Column: 44319_2024_299_MOESM6_ESM.xlsx-Data_EV4-Overlapping_DEGs_1

Genes (286): ABCD1, ABI3BP, ACHE, ACTA1, ACTC1, ACTG1, ADAMTSL4, ADD1, AGPAT2, AGTRAP, AHNAK, AMHR2, AMPD1, ANGPTL7, ANKRD9, AOPEP, AOX1, APLP2, APOBEC2, APOO, ARHGAP12, ARHGEF40, ARHGEF6, ARPP21, AS3MT, ASS1, ATG12, ATP1B1, ATP8A1, B4GALT1, BHLHE40, BNIP3L, CACNB1, CALM1, CALM2, CAMK2D, CAND2, CAP2, CARHSP1, CAVIN4, CBFB, CD151, CD74, CDC42EP2, CDC42EP3, CDK19, CISH, CLU, CNEP1R1, CNTFR, COLEC12, COQ10B, CP, CREM, CRHR2, CYSTM1, DCBLD1, DDIT4L, DENND4C, DHRS3, DIPK1A, DLG1, DNAJA4, DNAJB5, DSP, DTNA, DUSP14, DUSP22, EEPD1, EGF, ELOVL5, ENHO, EVC, EYA4, FAM110A, FAM114A1, FAM131A, FAM219A, FAT4, FCGRT, FERMT2, FGFR1, FGFRL1, FHIP1A, FHL1, FLOT2, FMC1, FMO1, FNDC1, FRYL, GABARAP, GABARAPL2, GADD45A, GALNT16, GANC, GCH1, GDI1, GMNN, GMPR, GPR146, GSTM1, GSTT1, GUCD1, GUCY1A1, H1-0, H1-2, H2AZ2, H3-3B, H3-5, HERC1, HHATL, HIVEP2, HMOX2, HOXC6, HSBP1L1, HSD17B11, HSPA1L, HSPA2, INPP4A, INPP5J, IRX3, ITGB1BP2, JAK1, JAK2, KALRN, KANK2, KANSL1L, KCNB1, KCNC1, KCNC4, KCNJ12, KDM6A, KLF12, LGR6, LIMCH1, LMCD1, LPP, LRRC38, LRRFIP2, LRRN1, LSMEM1, LSMEM2, LY6E, LY6S, MAGIX, MEF2A, MID1IP1, MIDN, MIEF2, MIF4GD, MR1, MRLN, MSRB1, MTERF2, MTTP, MYL11, MYO1C, MYORG, MYOT, MYOZ1, MYOZ3, NARF, NDUFA1, NDUFB11, NEXN, NIT1, NR3C1, NRIP1, NTN4, NUCB1, NUDT7, ORAI1, OSBPL6, P2RX5, PALLD, PALS1, PARP9, PDCD5, PDE7B, PDE8A, PDLIM3, PDLIM7, PGM5, PHLDB2, PIK3CD, PITPNC1, PLAAT1, PLBD1, PLCD1, PLEKHA2, PLIN2, PLK3, PLPP3, PON3, POPDC1, PPIP5K1, PPP1R14C, PPP1R35, PPP1R3B, PPP2R3A, PRKG1, PRRX1, PRUNE2, PSME1, PTK2B, PTTG1, PXN, PYGL, RAB11B, RAI2, RASGRP3, RELN, RHOG, RILP, ROMO1, RPL3L, RRAS, RTN4, SAT1, SBK2, SBK3, SCHIP1, SEL1L3, SELENOW, SEMA3C, SEMA4D, SEPTIN11, SERPINE2, SERPING1, SH3BGR, SHISA4, SHISA5, SLC16A3, SLC39A1, SLC45A4, SMIM19, SMIM20, SMOX, SMPX, SOD3, SORL1, SP100, SREBF1, SSX2IP, ST3GAL2, ST6GALNAC6, STARD8, STAT1, STON2, SULF1, SVIL, SYNC, TAPBP, TBC1D1, TCEAL7, TECTA, TGFBR2, THBS2, TMEM88, TMOD1, TMOD4, TMTC1, TNFAIP2, TNMD, TNS3, TPBGL, TPM1, TRIM55, TRPM7, TSPO, TTLL7, UBE2B, UBE2G1, UBE2QL1, VAMP5, VCL, VHL, VWA7, WDFY3, WDR1, WIPF3, WWTR1, YIPF7, ZFAND2A, ZFAND6, ZMIZ1
Column: 44319_2024_299_MOESM6_ESM.xlsx-Data_EV4-Mouse_only_1

Paper: PMC11624283 (part 4 of 4)
